Paper: PMC10643363 (part 7 of 13)
Source: Rummagene, which extracts columns of genes from supplementary tables. Genes are given as human symbols even where the study used another organism, and not in the table's order.

Column: 41467_2023_43123_MOESM4_ESM.xlsx-Supplementary_Data_12-Supplementary_Data_12_The_full_list_of_un-imageable_markers_highly_expressed_in_each_postnatal_brain_region
Caption: abstracts, as well as the NIH Molecular Imaging and Contrast Agent Database (MICAD) comprising 453**1**  Supplementary Data 1-37
Genes (2030): ABCA1, ABCA4, ABCA5, ABCA7, ABCA8, ABCB10, ABHD12B, ABLIM1, ABLIM3, ABTB1, ABTB2, ABTB3, ACAP1, ACAP3, ACD, ACKR1, ACP7, ACSF2, ACSM5, ACTN2, ACVR1C, ACVR2B, ADAM11, ADAM12, ADAM22, ADAMTS16, ADAMTS18, ADAMTS2, ADAMTS3, ADAMTS5, ADAMTSL1, ADARB1, ADARB2, ADCK5, ADCY5, ADCY8, ADCYAP1, ADGRA1, ADGRD1, ADM, AFF2, AFF3, AFG2B, AGAP6, AHDC1, AHNAK2, AK7, AKAP12, AKR1C1, AKR1C2, AKT2, ALAS1, ALDH1A3, ALDOC, ALMS1, ALOX5, ALPK1, ALS2, AMBN, AMDHD1, AMER3, AMH, AMOTL1, AMT, ANGPT1, ANGPTL2, ANGPTL7, ANK1, ANK3, ANKEF1, ANKLE1, ANKRD18A, ANKRD18B, ANKRD34B, ANKRD34C, ANKRD63, ANKRD9, ANKS6, ANKZF1, ANO1, ANO3, ANP32E, ANXA2, AOAH, AOX1, AP1G2, AP5B1, APBA3, APLP2, APMAP, APOC1, AQP1, AQP3, AQP5, AQP6, AQP7, ARFGEF3, ARHGAP18, ARHGAP27, ARHGAP29, ARHGAP36, ARHGAP4, ARHGAP6, ARHGAP9, ARHGEF10L, ARHGEF33, ARID2, ARID3A, ARL9, ARMC3, ARMC7, ARMC8, ARPP21, ARRDC3, ARSG, ARSJ, ARTN, ARVCF, ASB16, ASCL2, ASIC4, ATAD2B, ATAD3B, ATAD5, ATL2, ATOSA, ATP11C, ATP2A3, ATP4A, ATP6V1G2, ATP8B2, ATRIP, ATXN2L, ATXN7L2, AVIL, AXIN1, AZGP1, B3GALT5, B3GAT2, B3GLCT, B3GNT2, B3GNT7, BACH2, BAG3, BAHCC1, BAIAP3, BANK1, BANP, BARHL1, BARHL2, BATF, BBC3, BCAR1, BCAS1, BCAT1, BCL11B, BCL6, BCL9L, BCORL1, BCR, BDH2, BEND3, BEND7, BEST1, BEST4, BHLHE22, BICD1, BICRAL, BMP1, BMP4, BOC, BRD1, BRICD5, BRPF1, BRWD3, BSPRY, BTBD3, BTG1, BTN2A1, BTN2A2, C1QTNF1, C1QTNF2, C1QTNF3, C20orf204, C2CD2, CA10, CA12, CA8, CABIN1, CABP7, CACHD1, CACNA1G, CACNA1H, CACNG2, CACNG4, CACNG5, CADM1, CADM3, CADPS2, CALB1, CALB2, CALN1, CAMK2D, CAMK2N2, CAMK4, CAMKK2, CAPN15, CAPN3, CAPN7, CAPS, CAPSL, CARD11, CARMIL3, CARTPT, CASQ2, CASR, CATSPER2, CATSPERG, CATSPERQ, CBFA2T3, CBLB, CBLN1, CBLN3, CBX8, CCBE1, CCDC107, CCDC110, CCDC120, CCDC134, CCDC136, CCDC142, CCDC170, CCDC175, CCDC177, CCDC28B, CCDC39, CCDC68, CCDC7, CCDC78, CCDC80, CCDC85C, CCDC88B, CCDC88C, CCDC89, CCNA2, CCNG2, CCNJL, CCNL2, CCNP, CD24, CD247, CD2AP, CD83, CDC25B, CDC42BPG, CDC50B, CDCA4, CDH15, CDH18, CDH19, CDH22, CDH23, CDH6, CDH7, CDHR1, CDHR3, CDKN1B, CDON, CDR2L, CDYL2, CECR2, CELF1, CELSR3, CEMIP, CENPT, CEP120, CEP76, CEP95, CERCAM, CERK, CERKL, CFAP144, CFAP184, CFAP43, CFAP52, CFAP53, CFAP61, CFAP73, CFLAR, CGN, CHAC1, CHAD, CHAT, CHD1, CHD7, CHD9, CHGB, CHN2, CHODL, CHRD, CHST9, CHTF18, CIBAR2, CILK1, CIMAP1B, CIMAP3, CIMIP2B, CIT, CITED2, CKAP2, CKMT1B, CKMT2, CLCN5, CLCNKA, CLCNKB, CLDN2, CLDN3, CLDN9, CLEC4G, CLGN, CLIC6, CLIP1, CLK2, CLK4, CLMN, CLMP, CLPSL1, CLTCL1, CLTRN, CLVS2, CLXN, CMTM7, CNDP1, CNFN, CNGB1, CNIH2, CNKSR1, CNKSR3, CNMD, CNNM3, CNNM4, CNOT2, CNOT6, CNPY1, CNTLN, CNTN4, CNTN5, CNTN6, COCH, COL11A2, COL13A1, COL17A1, COL19A1, COL25A1, COL27A1, COL4A3, COL4A4, COL4A5, COL6A1, COL7A1, COL8A2, COLEC11, COLGALT1, COQ8A, CORO2A, CORT, COX6A2, CP, CPAMD8, CPLX4, CPNE7, CPNE9, CPS1, CPVL, CPXM2, CRABP1, CRABP2, CRACD, CRACR2B, CRAMP1, CREB3L4, CREBBP, CRIP3, CROCC, CRTAC1, CRTAM, CRTC1, CRY1, CRYBG3, CRYGD, CRYGS, CRYZ, CSDC2, CSKMT, CTBP2, CTC1, CTSH, CTXN3, CTXND1, CUL7, CUX1, CXCL5, CXXC1, CXXC5, CYB5A, CYB5R2, CYB5R4, CYGB, CYLD, CYP26B1, CYP27C1, CYP2D6, CYP2S1, CYP39A1, CYP46A1, CYTH2, DAB1, DAB2IP, DACH1, DACT1, DACT2, DAO, DAPL1, DAW1, DBNDD1, DCAF15, DCLK3, DCLRE1B, DCP1A, DCSTAMP, DCUN1D2, DDIT4L, DDO, DDX11, DDX31, DDX39A, DDX39B, DEFA5, DEFB1, DEGS2, DEK, DENND4C, DESI2, DFFB, DGAT2, DGCR8, DGKB, DGKD, DGKG, DGKH, DGKK, DHDDS, DHRS13, DIAPH2, DIP2B, DIRAS3, DISP2, DKK4, DLC1, DLX5, DLX6, DMBX1, DMKN, DNAAF1, DNAH6, DNAH9, DNAI1, DNAI4, DNAJC12, DNASE1, DNASE1L2, DNER, DNM3, DNMT1, DOC2B, DOCK11, DOK7, DOP1B, DOT1L, DPF3, DPT, DPYS, DRC1, DRC11, DRC3, DRICH1, DSCC1, DSP, DTX2, DUOX1, DUSP10, DUSP4, DUSP5, DUSP9, DXO, DYDC2, DYNLRB2, DYNLT5, DYSF, E4F1, EBF1, EBF3, ECE2, ECEL1, ECHDC2, ECHDC3, ECSCR, EDC4, EDEM2, EEF1D, EEF2K, EEF2KMT, EFCC1, EFEMP1, EFNA2, EGFL6, EGFLAM, EGR4, EHD1, ELAPOR2, ELAVL3, ELK3, ELMO3, ELN, EMB, EME2, EML1, EML5, EN2, ENKD1, ENO2, ENO3, ENOSF1, ENTPD2, ENTPD3, ENTREP1, EOMES, EPB41, EPB41L3, EPC1, EPHA1, EPHA8, EPHB1, EPHB3, EPN3, EPS8, EPS8L2, ERC1, ERFE, ERICH5, ERN1, ESPN, ESRRG, ETNK2, ETNPPL, ETV1, EVI2A, EXPH5, EYA1, EYA4, F12, F5, FAAH2, FABP4, FABP6, FADS6, FAHD2A, FAM110A, FAM117A, FAM131B, FAM131C, FAM163A, FAM180B, FAM193B, FAM20A, FAM20C, FAM216B, FAM222A, FAM229A, FAM81B, FAM89A, FANCC, FANCE, FANCG, FANK1, FARP2, FAT1, FAT2, FBLN1, FBLN7, FBP2, FBXL22, FBXL6, FBXO17, FBXO31, FBXO5, FCSK, FDXR, FEZF2, FGF17, FGF18, FGF20, FGF3, FGF5, FGF9, FGL2, FHDC1, FHIP1A, FIGN, FKBP14, FKBP4, FLCN, FLT3, FNBP1, FNBP4, FNDC1, FNDC5, FOXB1, FOXJ1, FOXJ2, FOXN2, FOXN3, FOXO1, FOXO3, FOXP2, FRAS1, FREM1, FRMD4B, FRMD6, FRMPD1, FRMPD3, FSTL5, FTCD, FUBP1, FUT1, FUT2, FZD10, FZD2, FZD7, FZD9, GAD2, GADD45G, GAL, GALM, GALNT12, GALNT13, GALNT14, GALNT5, GALNT7, GALNT9, GALR1, GAREM2, GARRE1, GAS2, GATA3, GBX2, GCH1, GCNT1, GCNT2, GDF10, GDNF, GDPD2, GDPD3, GDPD5, GFOD2, GFRA1, GFRA3, GGA2, GGH, GGTA1, GIGYF1, GINS3, GIT2, GJB3, GJC1, GKAP1, GLCCI1, GLCE, GLI1, GLRA2, GLS2, GMEB1, GMPR, GNAL, GNB3, GNG13, GNG7, GOLGA8A, GOLGA8B, GOLT1A, GPAT4, GPATCH8, GPLD1, GPR101, GPR149, GPR153, GPR158, GPR4, GPR52, GPR55, GPR6, GPR83, GPR88, GPRC5C, GPRIN2, GPRIN3, GPSM1, GPX3, GRAMD1B, GRAMD2A, GRB7, GRID2, GRID2IP, GRIP2, GRK4, GRK5, GRP, GSDMB, GSE1, GSG1L, GTF2IRD1, GTF3C4, GUCA1A, GUCA1C, GZMM, H1-0, H1-10, H2AC25, H2BC21, H2BC26, H2BC5, H3-3B, H3C4, H4C1, H4C16, H4C2, H4C5, HAUS3, HAUS5, HCN2, HCN3, HCN4, HEATR4, HEBP2, HECTD4, HELLS, HEXD, HEXIM2, HEYL, HFM1, HID1, HINFP, HIPK1, HLA-DOA, HLA-DPB1, HNRNPA1, HNRNPH1, HNRNPU, HOGA1, HOMER2, HOMER3, HPCA, HPCAL1, HPD, HPDL, HPS4, HPSE2, HRK, HS3ST1, HS3ST5, HSD11B2, HSD3B7, HSF4, HSPB2, HSPB7, HYCC1, ICMT, IDNK, IDUA, IFFO2, IFITM10, IFNLR1, IFT57, IGDCC4, IGF2BP2, IGFBPL1, IGHMBP2, IGLON5, IGSF1, IGSF21, IGSF5, IGSF9B, IKBKE, IL11, IL16, IL17RA, IL17RE, IL20RA, IMPG1, INHBA, INHBB, INHBE, INO80, INPP5A, INPP5B, INPP5J, INSM1, INSYN2A, INTS11, INTS6L, IP6K2, IP6K3, IQCC, IQCN, IQGAP2, IRAG1, IRF6, IRX1, IRX2, IRX3, ISL1, ISM1, ITPRID1, ITPRIPL1, IVNS1ABP, JADE1, JARID2, JMJD1C, JMJD6, JMJD7-PLA2G4B, JPH1, KANSL1, KANSL2, KANTR, KASH5, KAT6A, KAZN, KCNA1, KCNA4, KCNA5, KCNAB1, KCNAB3, KCNC1, KCNC2, KCNC3, KCND1, KCND2, KCND3, KCNE5, KCNG2, KCNH2, KCNH4, KCNH5, KCNH6, KCNIP2, KCNJ11, KCNJ12, KCNJ13, KCNJ14, KCNJ2, KCNJ3, KCNK1, KCNK13, KCNK2, KCNK3, KCNK9, KCNN3, KCP, KCTD11, KCTD12, KCTD14, KCTD17, KCTD2, KCTD4, KCTD8, KDF1, KDM4B, KDM4C, KDM6B, KHDC4, KHNYN, KIAA0319, KIAA1614, KIF19, KIF25, KIF26B, KISS1, KITLG, KLC2, KLF11, KLF5, KLF7, KLHDC8A, KLHL1, KLHL13, KLHL17, KLHL3, KLHL41, KLK7, KMT2A, KMT2B, KMT5C, KRTAP5-1, LAMA1, LAMA5, LAMB1, LAMC2, LAMP5, LATS1, LBX1, LCAT, LCN8, LCNL1, LCP1, LDAF1, LDLRAD3, LDLRAP1, LEAP2, LEF1, LEMD1, LETM2, LFNG, LGR4, LHFPL1, LHFPL3, LHFPL6, LHX1, LHX5, LHX8, LHX9, LIMA1, LIME1, LIN7A, LIN7C, LIN9, LINGO3, LINGO4, LIPG, LITAF, LLGL2, LMBR1L, LMCD1, LMNB1, LMNB2, LMNTD2, LMO1, LNX2, LONRF3, LOX, LOXHD1, LOXL2, LPAR1, LPCAT3, LRAT, LRCH1, LRPAP1, LRRC10B, LRRC37B, LRRC38, LRRC39, LRRC45, LRRC46, LRRC49, LRRC55, LRRN1, LRRN4CL, LRRTM1, LRTM2, LRWD1, LSMEM1, LURAP1, LURAP1L, LXN, LY6G5B, LYG1, LYN, LYPD1, LYPD6, LYPD6B, LYST, MAB21L1, MACO1, MACROH2A1, MACROH2A2, MAGEL2, MAGIX, MAMDC2, MAMDC4, MAML1, MAML2, MAML3, MAMSTR, MAP3K12, MAP3K14, MAP3K21, MAP3K6, MAP6D1, MAPK15, MAPKBP1, MASP2, MATCAP1, MATCAP2, MATN2, MATN3, MAU2, MB, MBD6, MBTD1, MCF2, MCF2L, MCM2, MCM5, MCM8, MCOLN3, MCTP1, MCU, MDGA1, MDK, MED13L, MEGF11, MEI1, MEIS1, MEIS2, METRNL, METTL17, METTL22, METTL25, METTL3, MEX3A, MGA, MGARP, MICAL2, MICAL3, MICB, MID1, MID2, MIER3, MIMS2, MINAR1, MINDY2, MIXL1, MKNK2, MKRN2OS, MLXIPL, MN1, MNMIP1, MNS1, MOB3B, MORN1, MORN5, MOXD1, MPP3, MPP7, MPZL3, MREG, MRGPRF, MRI1, MRLN, MRM1, MROH6, MRPL53, MSS51, MSTN, MSX2, MTCL1, MTCL2, MTHFD1L, MTHFD2, MTSS1, MTUS1, MUTYH, MXD4, MXRA7, MYADML2, MYBPC1, MYOT, MYRF, MYT1, MYZAP, MZF1, NAA16, NAA40, NAB1, NAB2, NALF2, NANS, NAT16, NAV2, NBPF1, NBPF15, NBPF8, NBPF9, NCOA5, NCOR2, NEFH, NEFL, NEFM, NEIL1, NEUROD1, NEUROD2, NEUROG2, NEXN, NFATC2, NFATC2IP, NFATC4, NFE2L3, NFIA, NFIX, NFKBID, NHLH1, NHLH2, NHSL2, NINJ2, NINL, NKAIN1, NKD1, NKX2-1, NKX6-3, NME3, NMS, NMU, NNAT, NOG, NOL12, NONO, NOP14, NOVA1, NOXA1, NPIPA5, NPIPB15, NPL, NPPB, NPPC, NPR2, NPTX1, NR2C1, NR2F2, NR4A2, NREP, NRG2, NRG4, NRIP2, NRK, NRXN2, NRXN3, NSD1, NSG1, NT5C, NT5C1A, NT5DC2, NTAQ1, NTF3, NTNG1, NTS, NUAK2, NUDT1, NUP188, NUP210, NUP85, NXF1, NXPH1, NXPH3, NXPH4, NYNRIN, OAZ3, OBSCN, ODAD1, ODF2, ONECUT2, OPALIN, OPN4, OR1F1, OR2H2, OSBPL5, OTOF, OTUB2, OTX2, OXSR1, P3H1, P3H3, P4HA3, PABPC1L, PACSIN2, PADI1, PAFAH1B3, PAG1, PAGR1, PAN2, PAN3, PAPPA, PAPPA2, PAQR9, PARD3, PARD6B, PASK, PATJ, PAX2, PAX3, PAX6, PAXBP1, PAXIP1, PBX3, PBX4, PCBP3, PCBP4, PCDHA10, PCDHA11, PCDHB15, PCDHGA6, PCDHGB7, PCDHGC4, PCF11, PCID2, PCIF1, PCLO, PCMTD2, PCOLCE, PCOLCE2, PCP2, PCP4, PCP4L1, PCSK9, PDCL3, PDE10A, PDE1B, PDE3A, PDE3B, PDE6B, PDE7B, PDE9A, PDGFRL, PDIA2, PDK2, PDLIM1, PDLIM2, PDLIM3, PDPN, PDRG1, PDSS1, PDYN, PDZK1, PEBP4, PEG10, PELI2, PENK, PER3, PERP, PHACTR2, PHC1, PHC3, PHF2, PHIP, PHKA1, PHTF1, PIAS4, PIK3R3, PILRA, PILRB, PIP5K1B, PIRT, PISD, PITPNC1, PITPNM1, PKD1, PKIB, PKNOX1, PKP2, PLA2G15, PLA2R1, PLBD1, PLBD2, PLCB2, PLCB3, PLCB4, PLCG2, PLCH2, PLCXD3, PLD5, PLEK, PLEKHA7, PLEKHA8, PLEKHD1, PLEKHF1, PLEKHG1, PLEKHG5, PLEKHH3, PLIN4, PLK5, PLN, PLP1, PLPP2, PLPP4, PLXDC2, PLXNA3, PLXNB2, PMEPA1, PMS2, PNLDC1, PNMT, PNPLA2, POLB, POLD1, POLE, POLH, POLM, POLR1D, POPDC1, POPDC2, POSTN, POU2F1, POU2F2, POU3F1, POU3F4, PPARGC1B, PPFIA4, PPIP5K1, PPL, PPM1D, PPM1H, PPM1J, PPP1R17, PPP1R1A, PPP1R1B, PPP1R35, PPP1R3F, PPP2R5B, PRAG1, PRCD, PRDM10, PRIM1, PRIMA1, PRKAB2, PRKG2, PRL, PROK2, PROS1, PROSER1, PROX1, PRPF38B, PRPF6, PRR14, PRR16, PRR29, PRR35, PRRT2, PRSS22, PRSS27, PRSS3, PRSS35, PRSS51, PRUNE2, PSG1, PTCHD1, PTHLH, PTK2B, PTMS, PTPN2, PTPN3, PTPN4, PTPN5, PTPN7, PTPRM, PTTG1, PTX3, PVALB, PWWP2A, PXN, PYCARD, PYDC1, PYGL, PYGO1, QRICH2, QSOX2, QTGAL, RAB33B, RAB37, RAB39A, RAB3IP, RADIL, RALGAPA2, RANBP10, RAP1GAP, RARB, RARRES2, RASD2, RASGEF1B, RASGEF1C, RASGRP2, RASL11A, RASL12, RASSF3, RASSF7, RBCK1, RBFOX3, RBL1, RBM14, RBM20, RBM38, RBM4, RBMS3, RBP1, RBPMS2, RC3H1, RCAN3, RCE1, RCN1, RDH12, REC8, RECQL4, REL, RELL1, RELN, REM2, RERG, RESP18, RET, REV1, REV3L, RFLNA, RFX1, RFX7, RGL2, RGMA, RGS11, RGS14, RGS16, RGS19, RGS2, RGS20, RGS3, RGS8, RGS9, RHBDL1, RHBG, RHOD, RHOT2, RHOXF1, RIBC1, RIC8B, RIMS1, RIPOR3, RIT2, RMI1, RMND5A, RNASE1, RND2, RNF103, RNF112, RNF115, RNF122, RNF144A, RNF152, RNF19B, RNF207, RNF212, RNF43, ROBO1, ROPN1L, ROR1, RORA, RORB, RPE65, RPH3AL, RPS6KA1, RPS6KA4, RPS6KA5, RPS6KB2, RRAD, RRAGD, RSBN1, RSPH1, RSPH4A, RSPO3, RSPO4, RTL5, RTN4R, RTP5, RTTN, RUNX1T1, S100A10, S100A6, SALL2, SAMD10, SAMD11, SAMD14, SAMD5, SASS6, SAXO4, SBK1, SCAND3, SCG2, SCGN, SCIN, SCN1B, SCN4B, SCN7A, SCN9A, SCNN1A, SCNN1D, SCNN1G, SCRT2, SCUBE2, SCUBE3, SCX, SDC4, SDHAF1, SDR16C5, SDR39U1, SDS, SEC14L6, SEC31B, SEL1L3, SELENOO, SEMA3F, SEMA4G, SEMA5A, SEMA6C, SEMA7A, SETD1B, SETD2, SETD6, SEZ6, SF3A2, SFI1, SFN, SFRP1, SFRP2, SFRP5, SFT2D2, SFTPA2, SFXN3, SGCA, SGCG, SGF29, SGK3, SGPP2, SH2B2, SH3BP5, SH3GL2, SH3KBP1, SH3PXD2B, SH3RF2, SHCBP1, SHD, SHF, SHH, SHISA2, SHISA6, SHISA8, SHISA9, SHISAL1, SHMT1, SHMT2, SHOX2, SHPRH, SHROOM3, SIAH3, SINHCAF, SIPA1L3, SIRT7, SIX3, SKA2, SKI, SKOR1, SLC10A5, SLC13A3, SLC13A4, SLC14A1, SLC17A6, SLC17A8, SLC1A6, SLC22A3, SLC22A31, SLC24A3, SLC25A34, SLC26A2, SLC27A2, SLC27A3, SLC32A1, SLC35D3, SLC35F4, SLC37A1, SLC46A1, SLC47A2, SLC4A11, SLC4A2, SLC51B, SLC52A2, SLC5A12, SLC67A2, SLC6A5, SLC7A3, SLC8A2, SLC9A3, SLC9A7, SLF1, SLITRK6, SLN, SLX4, SMAD1, SMAD4, SMAD7, SMARCB1, SMARCD2, SMC1A, SMC5, SMCO2, SMCR8, SMG1, SMO, SMOC2, SMPD3, SMPDL3B, SMPX, SNCAIP, SNCG, SNRNP48, SNRPB, SNX7, SOCS1, SOCS5, SOCS7, SOD3, SOX13, SOX14, SOX15, SP1, SP4, SP5, SP9, SPAG6, SPAG8, SPARC, SPATA13, SPATA18, SPATA25, SPEF1, SPHKAP, SPIN3, SPINK2, SPINK6, SPINT1, SPOCK2, SPOCK3, SPSB1, SPSB3, SPTB, SPTBN2, SPTBN5, SPTSSB, SPX, SRGAP1, SRGAP2, SRGAP2B, SRGAP2C, SRL, SRPK3, SRPX, SRRM3, SRRM4, SS18L1, SSH1, SSH3, ST18, ST6GALNAC5, ST7, ST8SIA3, ST8SIA4, ST8SIA5, ST8SIA6, STAC, STAG1, STAT5B, STC1, STC2, STEAP3, STING1, STK10, STK11IP, STK17B, STK26, STK32A, STOM, STOML3, STON1, STPG1, STRIP2, STX1B, STXBP5L, STXBP6, SULF1, SULT2B1, SUN1, SUPT20H, SUSD2, SUSD6, SV2C, SVEP1, SYBU, SYCE1L, SYNDIG1, SYNDIG1L, SYNE1, SYNE2, SYNE4, SYNGR3, SYNGR4, SYT12, SYT2, SYT4, SYT6, SYT9, SYTL1, SYTL5, TAC1, TAFA3, TAFA4, TAL1, TANC1, TARBP2, TBC1D9, TBL1X, TCF19, TCF7L2, TDRD6, TDRD9, TDRKH, TEAD4, TEKT1, TEKT2, TENM1, TENT5A, TEP1, TES, TESC, TET1, TEX26, TFAP2A, TFAP2B, TFAP2E, TFAP4, TGFBR1, TGM1, TGM3, TH, THRSP, THSD4, THUMPD2, TIA1, TIAM1, TIFA, TIGD2, TIGD3, TIGD5, TIMELESS, TIMP1, TIMP2, TIMP4, TINCR, TIPE3, TLCD4, TLE2, TLL1, TLNRD1, TLX3, TMC2, TMCO4, TMCO6, TMEM100, TMEM120B, TMEM131L, TMEM132E, TMEM144, TMEM145, TMEM158, TMEM163, TMEM178A, TMEM200B, TMEM229B, TMEM235, TMEM255A, TMEM39A, TMEM41A, TMEM45A, TMEM50B, TMEM51, TMEM61, TMEM63C, TMEM72, TMEM91, TMEM98, TMOD1, TMPO, TMPRSS5, TMT1B, TMTC1, TNFAIP6, TNK1, TOB2, TOMM70, TONSL, TOR1B, TOX2, TOX3, TP53I11, TP53I3, TP73, TPBG, TPCN2, TPD52L1, TPM4, TPPP3, TPRN, TRABD, TRABD2A, TRABD2B, TRADD, TRANK1, TRDMT1, TRIL, TRIM11, TRIM17, TRIM21, TRIM28, TRIM3, TRIM32, TRIM46, TRIM52, TRIM62, TRIM67, TRIM7, TRIM72, TRMT9B, TRNP1, TRPC3, TRPC4, TRPM3, TRPM7, TSC22D3, TSEN54, TSPAN1, TSPAN11, TSPAN18, TSPAN2, TSPAN4, TSPAN9, TTC12, TTC39A, TTC39B, TUBA8, TUBB6, TUBGCP6, TUFT1, TULP3, TUNAR, TUT4, TXNDC11, TYRP1, UBAP1L, UBASH3B, UBL4B, UBN2, UBTD2, UCKL1, UCMA, UCP3, ULBP1, ULK3, UNC13C, UNCX, UNK, UNKL, UPF1, UPK1B, UPP1, USP24, USP28, USP3, USP42, USP44, USP45, VANGL1, VANGL2, VAT1, VAT1L, VAV1, VAV3, VAX1, VAX2, VIT, VN1R1, VPREB3, VSIG10L, VSIG8, VSX1, VTN, VWA8, VWC2, VWC2L, WASHC2C, WDR38, WDR76, WDR90, WFDC1, WFIKKN1, WFIKKN2, WIF1, WIPF3, WLS, WNT11, WNT2, WNT2B, WNT3, WNT4, WNT5B, WNT6, WSCD1, WSCD2, XKR6, XKR7, XKR8, XRN1, XYLB, YJEFN3, YPEL4, ZBED4, ZBED6, ZBED8, ZBTB18, ZBTB34, ZBTB46, ZBTB49, ZBTB7C, ZCCHC12, ZCCHC14, ZCCHC8, ZCWPW1, ZDHHC22, ZFAND4, ZFHX3, ZFHX4, ZFP30, ZFPM2, ZFYVE28, ZIC1, ZIC2, ZIC3, ZIC4, ZIC5, ZIK1, ZKSCAN7, ZMAT4, ZMYND10, ZNF141, ZNF157, ZNF208, ZNF219, ZNF221, ZNF230, ZNF250, ZNF251, ZNF254, ZNF273, ZNF274, ZNF28, ZNF282, ZNF296, ZNF30, ZNF300, ZNF334, ZNF337, ZNF33A, ZNF34, ZNF347, ZNF354C, ZNF382, ZNF385C, ZNF385D, ZNF423, ZNF431, ZNF445, ZNF468, ZNF486, ZNF491, ZNF493, ZNF497, ZNF502, ZNF521, ZNF530, ZNF532, ZNF536, ZNF549, ZNF550, ZNF551, ZNF556, ZNF574, ZNF579, ZNF586, ZNF589, ZNF598, ZNF600, ZNF618, ZNF620, ZNF653, ZNF662, ZNF671, ZNF699, ZNF704, ZNF714, ZNF780B, ZNF782, ZNF789, ZNF79, ZNF792, ZNF8, ZNF816, ZNF821, ZNF823, ZNF841, ZNF844, ZNF852, ZNF891, ZNF93, ZP2, ZSCAN12, ZSCAN16, ZSCAN23, ZSCAN9, ZSWIM5, ZYX
